Paper: PMC10536346
Source: Rummagene, which extracts columns of genes from supplementary tables. Genes are given as human symbols even where the study used another organism, and not in the table's order.

Column: pathogens-12-01118.nxml--Receptor
Caption: protein, heparan sulfate membrane proteoglycan receptors (HSPGs), and insulin growth factor 1 receptor (IGF1R) (**Table 2**)  HRSV receptors expressed by airways epithelium ciliated cells and tipe-1 pneumocytesCXCR3HSPGsNucleolinTLR4ICAM-1IGFR1EGFR
Genes (5): TLR4 FCGR1A ICAM1 CXCR3 EGFR
